Source: Rummagene, which extracts columns of genes from supplementary tables. Genes are given as human symbols even where the study used another organism, and not in the table's order.

Genes (5): NOD2, AIM2, GSDMB, RBCK1, CASP4
Column: Table_4.xlsx-Sheet1-Table_S4_Oligo_sequences_used_in_quantitative_real-time_PCR
Caption: minute. GAPDH was used as an internal control. The primer sequences were exhibited in **Supplementary Table S4**  Click here for additional data file

Genes (60): GZMB, SCAF11, MLKL, DHX9, CASP9, GPX4, APIP, GSDMD, RIPK3, TNIP1, TLR4, CASP4, CASP8, NLRP7, IL6, RBCK1, TRAF2, FADD, RARG, HMGB1, IL1B, CASP1, GSDMA, NLRP2, NLRP6, TRADD, TNF, CASP6, NLRP9, MAPKAPK2, GSDMC, TBK1, IFI16, TRAF5, CASP3, IL18, NLRP3, GSDMB, TLR3, NOD2, ELANE, PLCG1, GZMA, PRKACA, NAIP, MEFV, NLRP1, AIM2, FOXO3, PYCARD, IL33, ZBP1, TIRAP, NOD1, RIPK1, NLRP12, BIRC2, CASP5, NLRC4, CYLD
Column: Table_3.xlsx-Sheet1-Table_S3_Sixty_Necroptosis-Pyroptosis-Related_Genes
Caption: total of 60 necroptosis- and pyroptosis- related genes (NPRGs) were obtained and provided in **Table S3**  Click here for additional data file

Paper: PMC9561249
